Gene lists read by software from the paper's tables and supplementary files (Rummagene). Names were converted to human gene symbols, whatever the organism studied; row order is not kept.

Genes (384): ACBD5 ACOX1 ACTG1 AGFG1 AGFG2 AHCYL2 AHNAK AK2 ANKHD1 ANLN APOL2 APP ARHGEF2 ARL6IP1 ASNS ASPH ATAD2 ATF2 ATL2 ATP1B1 ATP1B3 ATP2A2 ATP6AP1 ATP6AP2 AURKA AURKB AXL BAG2 BAIAP2 BAZ2A BCAM BCL2L13 BMI1 BRD2 BRD4 BRD8 C12orf57 C1GALT1C1 C6orf120 CALR CASKIN2 CBX1 CCDC134 CCNB1 CD109 CDC123 CDCA2 CDCA5 CDCA8 CDK1 CDK2 CDK4 CDS2 CEMIP2 CENPF CENPQ CEP55 CES1 CHAF1B CHCHD2 CHID1 CHP1 CIZ1 CLDN1 CLNS1A CLU CMTR1 CNTN1 CPSF2 CREBBP CRTAP CSRP1 CTSB CTSD CTSL CYP20A1 CYP24A1 CYP51A1 CZIB DDX3Y DHRS1 DHX8 DKC1 DLG5 DLGAP5 DNAJB12 DNAJC3 DSP DVL2 ECI2 ECT2 EEF1A2 EFR3A EHD4 EIF3B EIF3D EIF4ENIF1 ELF3 ENDOG EPDR1 ERC1 ERCC1 ERMP1 ESYT2 FADS1 FADS2 FAHD1 FAM177A1 FAM234A FAM3A FBXO7 FCGRT FDFT1 FGF2 FKBP10 FLNA FLNB FNDC3A FNTB FOXK2 FTH1 FTSJ1 FXR1 GALNT1 GFPT1 GGH GINS4 GLB1 GNAS GNL3L GNPAT GOLM1 GPCPD1 GPKOW GRAMD1A GRWD1 GTF2I H1-3 HAUS1 HDLBP HELLS HERC5 HMGA1 HMMR HSD17B4 HSP90B1 HSPA13 HSPA5 HSPD1 HUWE1 HYOU1 IFIT1 IFIT2 IFIT3 IFT25 INPP5K IREB2 IRF2BP2 ISG15 ITGB4 ITGB5 ITPR3 ITPRIP JUN KANSL1 KCTD1 KDM1A KDM5C KIF20A KIF20B KIF22 KIF23 KIF2C KIF4A KIFC1 KLF16 KMT2B KPNA2 KRT6B KTN1 LAMC1 LARP7 LDLR LGALS3BP LGALSL LIPA LMNB1 LONP2 LPCAT3 LRRC59 LSS LYZ MAD2L1BP MAGED2 MAGI3 MAGT1 MANF MAP2K6 MAVS MED12 MED14 MED18 MET MFN1 MGA MGRN1 MID1IP1 MINPP1 MIX23 MKI67 MMADHC MOGS MORF4L1 MORF4L2 MPC2 MRPL38 MTHFD2 NCOA3 NCOR1 NDUFA8 NDUFB11 NDUFS5 NHSL3 NOSIP NOVA1 NRCAM NRP1 NSD2 NTPCR NUCB1 NUP107 NUP188 NUP210 NUP35 NUP50 NUSAP1 NVL ORC6 P3H3 P4HA2 P4HB PABPC1 PABPC4 PAIP1 PBDC1 PCCB PDIA3 PDIA6 PEG10 PEX19 PFKFB3 PHC3 PIGS PITPNB PLK1 PLOD1 PLOD2 PLP2 PMF1 PMM2 PNO1 POLR2D PON2 PPIB PPP4R2 PRAF2 PRC1 PRKRIP1 PRPF31 PRPF39 PRR12 PSAP PSMA1 PSMB9 PSPH PTPRF PWP1 RAB11A RAB8B RABAC1 RACGAP1 RAD51AP1 RALGAPB RANBP2 RBBP7 RBM22 RBM28 RBM42 RBM7 REEP4 REEP5 RELA RETSAT RIGI RPS4Y1 RRM2 RRP12 RRP36 RTN3 RTN4 RTN4IP1 SCAF11 SCD SDF2 SDF2L1 SEC14L1 SEC24D SGTA SHKBP1 SLC12A2 SLC1A5 SLC3A2 SLC7A5 SLMAP SLX9 SP3 SPINT2 SPTLC1 SPTLC2 SRP19 SRP54 SRP68 SRP72 SRPRA SSR1 SSR4 STIM1 STMN2 STT3A STT3B STXBP3 SUZ12 SYNE2 TACC3 TAOK2 TASOR2 TBL2 TCAF1 TGFBI TGM2 TGOLN2 THNSL1 TK1 TMEM165 TMEM33 TMEM97 TMPO TMTC3 TMX2 TMX4 TOP2A TOR1B TOR4A TPX2 TRA2B TRIM28 TRMT1L TSPYL1 TTK TUBG1 TYMS UBE2C UBE2S UBE2T UBTF UBXN7 UHRF1 USO1 USP28 VMA21 WAC WARS1 WBP11 WDHD1 XRCC1 YIF1B ZBED1 ZC3HAV1 ZCCHC8 ZFAND6 ZFP91 ZMYM3 ZNF217 ZNF609
Column: 41598_2018_36636_MOESM3_ESM.xlsx-Table_S2-Gene_Symbol
Caption: Supplementary Dataset 2

Genes (216): ACTA2 ACTB ACTG1 ACTG2 ACY1 AGGF1 AKAP1 AKAP8L AKAP9 AKR7A3 ALDH3A2 ALDOB AMER1 ANKRD12 ANKRD50 ANP32B AP3B1 APBB1IP APOA1 APOA2 APOB ARHGEF11 ARID2 AXIN1 AZI2 BAAT BCL2L14 BIRC2 BMS1 BOD1L1 C4A CALCOCO2 CALR CAMK2B CAT CCDC66 CCDC88C CD3G CEP135 CEP250 CEP63 CGNL1 CLIC2 CLU CNOT1 COBLL1 COL12A1 COPS2 CORO1A CTNNB1 CUL7 CYTIP DCTN1 DCTN2 DCUN1D4 DDX24 DDX3X DDX5 DENND1C DERL2 DNM2 DNTTIP2 DST EAF1 EAF2 ECI2 EEF1B2 EID1 EIF4G2 EMILIN1 ENO1 ENOX2 ERC1 F8 FAM184A FGA FGB FMR1 FN1 FUNDC1 FUNDC2 FYB1 GC GGA1 GOLGA2 GOLGB1 GTPBP4 HAUS4 HBA1 HBB HLA-B HMGXB3 HOOK1 HPX HSP90AB1 HSPA5 ILF3 IMPDH2 IPO13 ITIH3 KIF1B KNG1 KPNA3 KPNB1 KRT8 KTN1 LAMB1 LMNA LRRFIP1 LUC7L3 MATR3 MBP MFAP3L MLPH MPRIP MTF1 MYCBP2 MYH14 MYH9 NAP1L1 NECAB2 NF1 NFKBIA NID1 NME3 NRBP1 NRGN NUMA1 NUP50 OS9 OXSR1 PABPC1 PAIP1 PCM1 PCNT PCP4L1 PDCD6IP PEBP1 PGK1 PHLDB3 PIAS1 PLG PLS3 PRDX6 PRKRA PRMT5 PSMC1 PSMD1 PSME3IP1 PTBP1 RAI14 RILPL2 RNASET2 RNF125 RPL12 RPL24 RPL5 RPL6 RPS27 RPS7 RRP12 RUFY3 S100A9 SCLT1 SCMH1 SDCCAG8 SEC31A SERPIND1 SIAH2 SLC24A2 SMU1 SPG7 SPTAN1 SPTBN2 SRFBP1 SRSF11 SSB STAT2 SYBU SYNE1 SYNE2 TAB2 TAF15 TAX1BP1 TCF7L2 TMEM167B TMF1 TMOD1 TNFRSF10B TNIP1 TOB1 TOM1L1 TP53BP2 TRAF4 TRAFD1 TRIM2 TRIM62 TRIP11 TSLIG1 TSPAN3 TTC1 TUBA1A UACA UBE2I UBXN2A VPS11 VPS26C VPS37A WWC1 WWP1 XPA XPO1 ZNF365 ZNF394 ZNF410 ZNF688
Column: 41598_2018_36636_MOESM4_ESM.xlsx-Table_S3-Human_protein
Caption: Supplementary Dataset 3

Paper: PMC6346040
